Gene lists read by software from the paper's tables and supplementary files (Rummagene). Names were converted to human gene symbols, whatever the organism studied; row order is not kept.

Genes (5): INHBC, IGFBP2, IGFBP1, FABP4, LEP
Column: fendo-15-1492778.nxml-Table_2-Protein

Genes (11): ITGAV, ADGRG1, LEP, IGFBP1, INHBC, FABP4, LPL, FABP2, SCGB3A2, RTN4R, IGFBP2
Column: DataSheet1.docx-0-Protein

Paper: PMC11788178
